Gene lists read by software from the paper's tables and supplementary files (Rummagene). Names were converted to human gene symbols, whatever the organism studied; row order is not kept.

Genes (29): VSIG1 KRT17 LY6D AQP1 CFAP157 PCK1 COL28A1 CXCL1 CEMIP SLC2A3 CAPN6 SLC34A2 C3 FGF19 TMEM213 AZGP1 CALB2 MAB21L4 TFF2 ECM1 CXCL17 EYA2 PGC GNE LOXL4 PSCA CFH SERPINA3 MUCL3
Column: 12935_2026_4443_MOESM1_ESM.pdf-2-Gene

Paper: PMC13776192
